Paper: PMC7997806 (part 1 of 7)
Source: Rummagene, which extracts columns of genes from supplementary tables. Genes are given as human symbols even where the study used another organism, and not in the table's order.

Column: 41397_2020_194_MOESM3_ESM.xlsx-DBP-Gene; 41397_2020_194_MOESM3_ESM.xlsx-MAP-Gene; 41397_2020_194_MOESM3_ESM.xlsx-SBP-Gene
Caption: vascular response to phenylephrine. Another variant previously associated with phenylephrine response, the insertion/deletion polymorphism rs179975**2**  Supplementary Table 2
Genes (11): ADRB3, NOS3, ADRA2A, ADRB1, ADRA1B, ADRB2, ADRA2B, ACE, ADRA1A, ADRA2C, ADRA1D

Column: 41397_2020_194_MOESM2_ESM.xlsx-MAGMA_GENE_DBP_AA-GENE
Caption: Six genes surpass a gene-based adjusted threshold for significance (Bonferroni adjusted p value < **1**)  Supplementary Table 1
Genes (982): SLFN13, CARMIL1, TRDN, CHRNA9, LIMD1, DNAH11, NAV2, DCLK1, DPF3, PCDH9, ADAMTS16, GAS7, COBLL1, DAAM2, KAZN, LUC7L, EPHA6, ADK, ATXN1, FARP1, SPIRE1, MGAM, MYRIP, SBDS, CHLSN, CREB5, TGFBR2, PRR5-ARHGAP8, CELF4, PTGFR, MED23, BACH1, C3, COL23A1, SLC24A2, KIAA1614, ZNF385D, APBB2, AKAP19, GRIP1, SEZ6L, TMC1, OLFM3, INSYN2B, ARHGEF28, EMILIN2, KCNN2, RNF220, CLEC4F, SLC35A1, STX8, SGK1, RXRA, CPVL, SEC14L5, CADM2, SETD7, ARL15, LDLRAD3, GOPC, NALF1, PHF21A, ZNF618, ADGRL3, PEBP4, XKR6, MTG2, MATN1, MLLT3, RAP1GAP2, LRRFIP1, STK10, SYNE3, GALNT14, ZNF385B, GPR137B, DOCK8, GLIS1, GNA14, PXDN, ZBTB20, SVOPL, SLC10A6, PTPRD, ROBO2, ABCC1, BICD1, ABCG1, SNRPN, SH3PXD2B, TVP23A, CCNJL, CSMD3, XKR4, UNC13C, DISC1, ACER2, RARB, COL11A1, CRADD, PDE9A, SLC7A5, GMDS, GRIK1, MATN2, DGLUCY, ARHGEF10, RBM47, SDK2, DLG2, CTBP2, C10orf90, KANK4, PCLO, CEP112, EXOC4, SLC14A2, NTSR1, ST6GALNAC5, PTPRG, KALRN, SNX25, RERGL, VAT1L, COL4A3, KCNQ3, PRELID3A, TENM2, CEP76, SLC7A8, CFAP61, ATP8A2, PLEKHA6, CADM1, TSC2, PRKAR1B, E2F3, RGS7, PLXNC1, AFF3, SLC39A8, THSD4, LUZP2, PARD3B, UST, ATG16L1, BASP1, GRM4, SLC1A2, DOCK2, APBA2, PADI3, NDUFA10, IRF8, FLNB, ITSN2, FARS2, PBX1, CDHR2, CDH1, FARP2, CCDC170, TMC5, RORA, ST18, EGFR, SCFD2, SPOCK1, CCDC3, ATP6V0D2, TAFA1, DGKG, SHISAL1, FMN1, CHAT, GCC2, QSOX2, LDLRAD4, SPAG16, MDFIC, CASKIN1, ELMO1, CUX2, TNR, TRIP12, PRKCB, CAPN15, STOX2, STK32B, SCG5, OSBPL6, LRRTM4, CMYA5, SFMBT2, AK5, ANTXR1, EGLN3, KCNH1, OSBPL3, EHF, FBXO16, VPS8, NFATC2, NRXN3, SCN10A, CRACD, RIMS1, DNM3, TPK1, TAFA2, SCN5A, NREP, CDYL2, SCUBE1, GUCY1A1, ZPBP, NLRP2, WDR59, KIAA1217, CPED1, GRK5, TNC, BCL9, MYO5B, SLC35F4, RHBDD1, JAZF1, GARNL3, INS-IGF2, LAMA3, DOCK1, SPSB1, NLGN1, CD96, WNT7B, PTPN9, GPC5, CNTN4, SAMD5, NXN, DNAI3, SLC25A18, SLIT2, PLCB1, UPK3B, CRTAC1, IL2RB, RYR3, BARX2, SPRN, LHFPL2, SYNE1, MACROD2, CSMD2, BTBD9, DRC8, TRIO, BMPR1B, ARHGEF10L, TMPRSS15, COL8A1, PRKG1, CAB39L, COBL, BRINP1, ITGB6, HYDIN, CACNA1C, ZFPM2, EPHA7, CAMK1D, DPY19L4, AEBP2, DST, PCCA, SV2B, GABRB3, KDM4C, GSE1, NIPAL2, PIAS1, BCAS3, ABCC6, ERGIC1, MCPH1, PEAK1, GAD2, STK4, HBG2, JAKMIP3, PTPRR, PRMT8, SIGLEC12, HIVEP2, ADGRD1, RNF213, KCNIP1, ABLIM2, LYPD6B, CHODL, PDE7B, IYD, ANKS1B, PRKD1, NHSL1, ROBO1, CA5A, CARD11, TUB, SV2C, METTL16, CSGALNACT1, TCF7L1, KCNIP4, ST6GALNAC3, TENM3, VAV2, STAC, MYOM1, HSD17B4, COL28A1, RAP1A, ANKRD44, ESR1, PLCG2, ITPR1, RAD51B, PDE10A, KCNK13, THSD7A, IGF1R, EYA4, CARD8, RYR2, TBC1D22A, MGAT5, CATSPERB, PARVA, RASGRP3, SYN3, GLB1, TLE1, SLC39A11, INSR, KLF12, DOCK5, ARHGEF3, ATXN7L1, DCDC2C, ZMIZ1, KCNB2, RCSD1, AUTS2, MTUS2, SLCO3A1, TLCD4-RWDD3, RBFOX1, AKAP12, MGRN1, F13A1, GLIS3, RPH3A, CDH4, DPYSL3, SSUH2, PATJ, SHISA9, ASTN2, SMYD3, SLC44A2, NR5A2, KIRREL1, MYO10, VWC2, CNTN3, KCNAB1, PDE6C, PPP1R1C, ALPK2, ADGRL2, DEUP1, PDCD1LG2, NSMAF, MICAL2, NEBL, GALNT18, GALNTL6, PKHD1, CGNL1, PMS1, MRPL10, TMEM132D, GABBR2, TRAPPC9, VCAN, MET, TLCD4, WDR37, CLDN11, ANO4, DLGAP1, INPP4B, DAB1, SEMA5A, CELF2, KCNC4, COL22A1, SYNPR, DCHS2, PTPN14, BNC2, MPPED1, UMODL1, PTPRN2, PRKCE, GRM5, ATP10A, LHFPL6, FPR3, ABR, DNM2, ST8SIA1, ETS1, LRP2, EYA2, GTPBP4, DSCAML1, MECOM, FOXP2, SORL1, PDE6A, PLEKHA7, TTC21B, SLC6A17, TMEM132C, LY75, DGKB, BCAR3, EIF2B5, ZNF83, CDR2, ABAT, GRHL2, CNTN5, ADAMTS3, PIGX, ALK, PPP3CA, ADGB, GLDC, EIPR1, ARHGAP8, TBCA, DNAH17, CTNNA3, SLC8A1, LRP1B, EPB41L3, ENDOD1, MCF2L, KIF13B, C12orf42, COL18A1, MPPE1, OXR1, SORCS1, SORBS2, GALNT17, PCSK5, NTN1, WWTR1, KCNJ6, MAGI2, MSI2, TPO, DISP3, SH3TC1, ZNF114, FPR1, MGAM2, LINGO2, POR, HSD17B12, KCND3, MYT1L, DOCK10, PCSK6, PLXNA2, FMN2, RPH3AL, NEDD9, GABRG3, CNKSR3, CUBN, CACNA1E, CD36, PLCH2, SIDT1, EFCAB8, LY75-CD302, PTPRE, SHANK2, COX19, RCN1, CARM1, KANK1, EPHB1, CLSTN2, TAFA5, ADGRB3, MAST4, TIAM2, UNC5C, NCOR2, LONRF2, DMRT1, CAPN13, SHISA6, LMX1A, ADGRG5, SLC22A23, TSPAN11, SBSPON, PITPNC1, ADAMTS12, SAMD4A, APBB1IP, GRIN2B, BANK1, SEPTIN9, TMTC2, STEAP1B, CATSPERE, SEMA6D, COL6A3, ANK3, WWOX, CAP2, DCC, CD44, LRRC20, EHMT1, MSR1, ANK2, ANKS1A, ALDH1A2, DYNC2H1, TIAM1, VAV3, DYSF, PRKN, PPM1H, CSNK1E, ANKRD17, FNDC3B, NELL1, CCN4, SCAPER, COL5A2, VTI1A, NKAIN2, SGCD, SLC41A1, TSPEAR, ADA2, CLN6, DAB2, FER, SOCS5, SLC27A5, TSNARE1, LRMDA, SLC43A2, NXPH1, OPCML, PPARGC1A, KIAA1671, ARHGAP44, USP53, PIEZO2, CACNB2, APOB, CNGB1, NCAM2, BLTP3A, BCL11B, TCERG1L, FRMPD1, QRICH2, RGS6, ACSL3, ANO2, CTNNA2, CDH2, TRPC6, PRPSAP1, GRAMD1B, MSRA, DSCAM, ITGA3, LRRN2, EPSTI1, ECT2L, COL4A2, CRIM1, HDAC9, GREB1, NTRK1, PREP, SLC9A9, PROM1, ASH1L, TLE2, SMARCA2, SDK1, COL24A1, CHL1, ARID1B, SLC25A24, DMGDH, CNTN6, EFNA5, MCTP1, DGKI, KCNH5, PMM2, LTBP1, CMIP, NETO1, DPYD, CECR2, R3HDM2, ZNF98, CDH20, ZNF516, ISM1, CDH13, RIGI, LRIG1, CERS6, CUL7, RELN, NFIA, TNS3, AKAP6, GREM2, NIN, CDH23, PALLD, ADAMTS2, PADI4, CBFA2T3, GRM7, ERICH6B, PDE11A, HECW2, ANK1, AIFM2, CELSR1, CFAP58, RASGRF1, PRKCH, IQSEC1, CTNNBL1, ABCC4, TCF12, OSBP2, CPNE4, TTLL11, RPS6KA2, RASGRF2, LDB2, GCSAML, BMPER, PGCKA1, RETREG1, EXT1, KLHL29, CTNND2, LRRC7, PIK3C2G, CNIH3, RRAGC, CRYL1, VEPH1, MAGI1, GPR39, NPAS3, FCAR, NCMAP, AMPH, CACNA1D, HECW1, ZNF521, RUNX1, ARHGAP15, USP10, CDH12, COL5A1, KCNS3, CSMD1, SLC17A9, GRB10, CHST11, PTPRS, SF3B1, XXYLT1, PALM2AKAP2, SVEP1, HS3ST4, KCNH7, TCF4, RBMS2, LITAF, SORCS3, SORCS2, PID1, ADAM19, SUSD3, CREB3L2, MRPS22, SLC30A8, CACNA2D1, NFIB, TMEM45B, NEGR1, NALCN, COL4A4, CACNA2D3, FIG4, CHD2, CDIN1, KCNQ5, FAM234A, PPP2R2B, HK1, TMEM213, ATP1B3, CCSER1, SVIL, DKK2, RGS17, EXOC2, FGF12, PRUNE2, WDR49, SMCHD1, EML6, LNP1, DOCK4, LVRN, CWF19L2, AHNAK2, TFDP2, DGKH, RNF157, NCKAP5, FAM149A, SLC24A3, GRM8, PLXNA4, ADCY10, SPOCK3, GUCY1A2, NLRC5, RNF150, GNGT1, LSAMP, SCUBE2, NRXN1, LPP, GRIA1, NKAIN3, CMTM8, USH2A, SIPA1L2, SNX29, MYO16, B4GALNT3, SCTR, ZFP30, FTO, MEAK7, MTAP, CCDC149, ADARB2, CAAP1, PFKFB3, EVA1A, PDLIM5, MBP, VIT, KIF26B, PDSS2, CDKAL1, GNG4, STARD13, EPAS1, APOLD1, SGSM1, NCEH1, LMOD3, VGLL4, SLC13A5, WWP2, PSMG2, ADAP1, CNTNAP2, STAU2, SLC35D4, KIAA0825, FAM107B, ZNF280D, FHOD3, KCTD5, PHLDB2, KIF26A, GC, C8orf34, OTOF, TMEM266, GIPC2, FOXN3, DPP6, RAD18, NAALADL2, PDE4D, ABCC8, STK32A, RTN4RL1, RAPGEF4, SUCLG2, CAMTA1, KSR2, KCNMA1, RNF144B, SERINC5, CNTNAP5, PLD5, SLC30A10, CACNA1A, XYLT1, DTWD2, PDP1, PTPRM, ELK3, MYO3B, DPP10, ANKRD30A, SAMD12, LAIR2, TACC2, RNF32, TMEM135, CHRM3, ACOT12, KIRREL3, NLRP7, NTM, IL1RAP, ARHGAP24, SGCZ, ADAM12, MACF1, TNFRSF19, MMP26, ITGBL1, CPXM2, SLIT1, GPC6, INPP5D, TNIK, KLC4, MTSS1, GABRA2, GLT1D1, NRG1, PAK5, TLN2, TOGARAM2, PLCXD2, RIN3, NTN4, GRID1, SLC17A8, SMOC1, PDE4B, LHFPL3, FNBP1, ACOXL, FOXP1, RBFOX3, OSBPL10, GSG1L, TENM4, CDH18, RBMS3, DOCK9, NFE2L2, SASH1, PRDM16, PCDH15, EMP2, RIT2, FGGY, PHACTR3, DLG5, ZNF536, ZFYVE26, LRRC4C, ASIC2, ITGA11, MARK1, KCNN3, PTPRK, PDZD2, SOX13, ABCG2, PSD3, PLCL1, RASA3, MARCHF1, MOB3B, LIX1, ZSCAN5A, PDHX, SIN3A, ASZ1, AGBL4, RIMBP2, MAML3, TRPM3, PRLR, EYS, PRKCA, NCAPG2, PPP2R2C, EFR3B, AOAH, FRMD4B, RABEP1, TOX, KCNQ1, FHIT, PAPPA2, HHLA1, FSTL5, SLC35F3, HEATR4, KIF16B, LINGO1, PAPPA, ZFHX3, NTNG1, ATP8B4, ERC2, METAP1D, AHCTF1, FAM135B, MLIP, TSPAN9, HHAT, DLGAP2, FRMD4A, GFRA2, CAMK4, TMEM156, GPM6A, KHDRBS3, GPR139, MEGF11, SRGAP3, DYNC1I1, FLI1, SUMF1, SLIT3, NPRL3, DDAH1, CA10, ERG, CNBD1, NRG3

Column: 41397_2020_194_MOESM2_ESM.xlsx-MAGMA_GENE_DBP_AA-SYMBOL
Caption: Six genes surpass a gene-based adjusted threshold for significance (Bonferroni adjusted p value < **1**)  Supplementary Table 1
Genes (989): USH2A, CDH20, KCNIP1, CHD2, NR5A2, CACNA1D, SLCO3A1, CADM2, RAP1GAP2, MAML3, PTPN14, GRB10, RTN4RL1, NHSL1, STK4, COL18A1, E2F3, TNFRSF19, CLN6, SPAG16, BLTP3A, ANK1, PKHD1, CSMD3, ZNF516, CSGALNACT1, LRRC20, DPYD, PHF21A, FNDC3B, SLC43A2, TIAM2, AKAP12, MYO5B, CATSPERE, GLIS3, SV2C, SBDS, ALK, RAPGEF4, QSOX2, GIPC2, RARB, SOX13, DNAI3, LUC7L, CD44, PDE10A, SDK2, CSMD2, CREB3L2, RGS7, PRUNE2, SHISAL1, CELF4, BCL11B, PIK3C2G, GAD2, TAFA1, ZNF114, ZNF83, BNC2, PLXNA2, SYNE3, CFAP61, PATJ, RASGRF1, NCMAP, EFR3B, SMCHD1, ADGRL3, SLFN13, CAMTA1, CFAP58, SPOCK1, VAV2, SIPA1L2, SETD7, MAGI1, GALNT17, FAM234A, KCND3, TNR, B4GALNT3, RETREG1, UST, SLC24A2, INPP4B, PRKAR1B, PROM1, IYD, ITSN2, LDLRAD3, COL8A1, TFDP2, GNA14, SORBS2, DPP10, TLE1, CLEC4F, ADARB2, SLC22A23, IQSEC1, ASH1L, ADAP1, CACNB2, MYO3B, KIRREL1, RBM47, ANKS1B, CCNJL, PSMG2, HECW1, COL4A4, PPARGC1A, RBMS3, UPK3B, SH3PXD2B, SAMD12, JAKMIP3, RABEP1, EGLN3, PRLR, CRIM1, SCTR, ADA2, KCNN2, TPK1, PDLIM5, FMN1, CNTNAP2, FNBP1, CELF2, CREB5, AUTS2, LHFPL3, CHN2, TSNARE1, FHIT, COL28A1, MLIP, LRRFIP1, GRK5, ZNF618, PRKN, TTC21B, ATP8B4, CD96, NCAM2, HBG2, TMEM135, LDB2, GPR137B, AOAH, PRKCH, SUMF1, GFRA2, SLC41A1, PRMT8, NTNG1, RIT2, DSCAML1, APOB, IGF1R, DPF3, STK32A, CACNA2D3, CCSER1, METTL16, TGFBR2, DCLK1, PTPRM, CCDC3, GPC6, NXPH1, PLCB1, ZNF536, PDE9A, SCG5, EFNA5, SLC25A24, LDLRAD4, CDYL2, TRPM3, ST6GALNAC3, HIVEP2, EXOC2, SGK1, C8orf34, TLN2, RBFOX1, FRMD4A, CHLSN, SLC30A10, MYOM1, LAIR2, CDH2, OSBPL3, SVEP1, XYLT1, COL6A3, NRXN3, KCNQ1, GTPBP4, CNGB1, SLC30A8, DGKB, F13A1, LRP1B, ADGRG5, MATN2, FBXO16, NETO1, ATP10A, PRDM16, NFIA, GC, CTNND2, CARD11, ATP8A2, GRM7, CUX2, KIF26B, ERICH6B, PMS1, SUSD3, GUCY1A1, MATN1, TACC2, USP10, PDE7B, FARS2, PIAS1, RASA3, PEAK1, LHFPL6, ABCC8, CTNNBL1, R3HDM2, EPSTI1, DSCAM, LRRTM4, SLC13A5, FOXP1, PRKD1, PRAMEF11, NALF1, ARL15, ABAT, FPR3, ETS1, PLEKHA6, SLC9A9, LVRN, RAD51B, CDH13, BRINP1, CD36, GABBR2, RPH3AL, KCNIP4, GSG1L, PARD3B, WWOX, KCNK13, PLCL1, WDR37, SBSPON, PXDN, SYN3, KCNH5, RBMS2, GRM5, CDKAL1, EYA4, PHLDB2, PRELID3A, DDAH1, SORL1, TOGARAM2, CERS6, LYPD6B, TCF12, TLCD4, CSNK1E, CHRNA9, CGNL1, TAFA2, FLNB, CHODL, SLC35F4, NELL1, RNF213, ADGRL2, PRKCE, MRPS22, ISM1, NSMAF, INS-IGF2, DOCK4, LRP2, INSR, KLF12, WNT7B, SLIT3, ATXN1, CDH12, PTPRS, MARK1, EIPR1, EVA1A, GABRA2, NTRK1, CASKIN1, TRDN, XXYLT1, ST8SIA1, UMODL1, DOCK5, GPR39, PDE4B, ANK2, MET, STARD13, PDZD2, HS3ST4, BASP1, PLCG2, SPIRE1, PTPRD, ST18, ARHGEF10, DYNC1I1, NCKAP5, ATP1B3, MCTP1, RUNX1, SPOCK3, KIF13B, TBC1D22A, EMILIN2, TAFA5, ROBO1, KCNH7, PTPRG, CFAP206, TNS3, TRIO, GPC5, VAT1L, PBX1, KALRN, ALDH1A2, FOXP2, PLD5, PDP1, INSYN2B, OSBPL6, SEPTIN9, RYR3, TMC5, DYSF, EYS, CRACD, GARNL3, WDR59, ACER2, COL24A1, NEGR1, ZFPM2, CAAP1, PRPSAP1, MBP, ZPBP, MTSS1, PGCKA1, RIMBP2, NTN4, CDH4, TMPRSS15, ASTN2, KCNC4, ANKRD17, CBFA2T3, SLC1A2, ACOXL, STK10, GUCY1A2, ATP6V0D2, PDE11A, HHAT, ANO4, GRIP1, JAZF1, HEATR4, FRMPD1, LONRF2, GPR139, DCDC2C, MED23, NRG1, RAD18, SPRN, GRIA1, PPP3CA, KDM4C, SNX25, TMTC2, PAPPA, FARP1, MYRIP, PLXNA4, NTN1, CARMIL1, NEDD9, DCHS2, CUBN, MTG2, EXOC4, PTGFR, CNKSR3, CCDC149, NIPAL2, SOCS5, SIDT1, SV2B, OTOF, SLIT2, PPP1R1C, FPR1, HSD17B4, PLEKHA7, EGFR, SVIL, DISC1, TLCD4-RWDD3, TNC, PTPN9, NRG3, PAPPA2, CACNA1C, PRKCB, ZBTB20, RNF157, PRR5-ARHGAP8, DNAH17, SASH1, SPSB1, MSR1, KANK4, HHLA1, SLC17A9, CWF19L2, MEGF11, ERG, BMPER, KIAA1614, DNM3, SLC6A17, ACSL3, CAB39L, PTPRN2, PCSK6, TPO, SSUH2, CUL7, SGCZ, PDE6A, FAM149A, PCCA, ZNF521, PCSK5, FRMD4B, MTAP, ZSCAN5A, TRIP12, RIGI, NEBL, TOX, AEBP2, TSPAN9, SCN10A, RORA, SAMD5, SORCS1, MTUS2, PALLD, NLRP7, ANKRD30A, ANO2, KCNS3, LTBP1, FHOD3, ZNF385B, PLCXD2, ZNF280D, RIN3, VWC2, KIF16B, FAM135B, TUB, PMM2, MPPE1, ERC2, DNM2, EPHA6, LIX1, CLSTN2, PFKFB3, LMX1A, TIAM1, MGAM, AKAP6, DKK2, ABCG2, ADAMTS12, SMOC1, BARX2, NALCN, TMC1, HYDIN, CTBP2, ANKRD44, DLG5, NKAIN2, TCF7L1, ESR1, CMIP, CAMK1D, FER, SLC39A11, NRXN1, STK32B, MAST4, LRRC7, RASGRF2, PADI3, AKAP19, VEPH1, FCAR, INPP5D, SERINC5, MPPED1, STOX2, RIMS1, CLDN11, EPB41L3, TMEM213, PADI4, GREM2, ABCC1, CHL1, HECW2, FAM107B, VIT, SEZ6L, UNC5C, BCAS3, SYNE1, ZNF385D, ANKS1A, THSD7A, KCNN3, ROBO2, ITPR1, THSD4, ARHGAP15, AGBL1, SUCLG2, DPY19L4, NAALADL2, DCC, RCSD1, GLIS1, SH3TC1, GRAMD1B, TENM3, ANTXR1, STAC, TENM4, APOLD1, LY75, SF3B1, KLC4, TNIK, CADM1, TENM2, FLI1, PDE6C, RELN, KANK1, NREP, SLC7A8, CTNNA2, ELK3, CNTNAP5, TCERG1L, STX8, STEAP1B, COL4A2, CAPN13, RGS6, NTSR1, PRKCA, BTBD9, CHAT, ADGRD1, PPM1H, TVP23A, CCDC170, PTPRE, ATXN7L1, ABCG1, ZFYVE26, SLC24A3, SIN3A, TMEM156, KIAA0825, RFLNA, STAU2, ARHGEF10L, COL22A1, KCNB2, DOCK1, DAB1, RNF32, GAS7, BMPR1B, APBB2, ST6GALNAC5, SFMBT2, GCSAML, APBB1IP, TBCA, SLC39A8, TMEM266, ITGB6, CAMK4, CPXM2, LUZP2, RRAGC, POR, SGCD, GOPC, RBFOX3, CPNE4, COL11A1, RNF150, GRM8, MOB3B, PALM2AKAP2, COL5A1, ELMO1, NAV2, TSC2, TLE2, SDK1, MECOM, MSI2, KIAA1217, PITPNC1, PDHX, DOCK9, ITGA3, PTPRK, PSD3, PDCD1LG2, CNTN6, WWTR1, AFF3, ANK3, C3, NXN, SLC14A2, DAAM2, NDUFA10, NFE2L2, DOCK2, DLGAP1, CDH18, DNAH11, GRM4, TRPC6, GNG4, EIF2B5, FGGY, LRMDA, DPP6, LRIG1, ACOT12, NCAPG2, DEUP1, SORCS3, CPED1, GLB1, CPVL, CRTAC1, EYA2, CDR2, RASGRP3, EFCAB8, EHMT1, PCLO, BCL9, CA5A, CNBD1, ENDOD1, RHBDD1, NKAIN3, FTO, NFIB, ARID1B, KCTD5, SAMD4A, PDE4D, RNF220, CEP112, LY75-CD302, CELSR1, LMOD3, ADAMTS16, VAV3, ADCY10, FSTL5, FMN2, GRIK1, LRRC4C, TTLL11, MCF2L, TMEM45B, CEP76, PID1, SYNPR, PTPRR, LAMA3, PAK5, GPR75-ASB3, C12orf42, USP53, COBL, TCF4, LPP, EML6, PARVA, CDIN1, TMEM132D, ITGBL1, ADK, RPS6KA2, MYO16, CNIH3, CRADD, GREB1, RERGL, SEC14L5, MRPL10, LINGO2, MSRA, ABCC4, NLRP2, GABRB3, PDSS2, VCAN, ZNF98, KHDRBS3, COL23A1, MGAT5, PCDH9, DTWD2, SCUBE1, SCN5A, SLC27A5, DRC8, PRKG1, KIAA1671, BICD1, BACH1, BCAR3, C10orf90, ZFHX3, ADAM19, IL2RB, DLG2, CSMD1, CDH1, RYR2, DLGAP2, HSD17B12, CARD8, BANK1, ADGB, NLGN1, DYNC2H1, CTNNA3, DPYSL3, CATSPERB, GRIN2B, SMYD3, NIN, RCN1, PREP, ABR, OSBPL10, ARHGAP44, AGBL4, MDFIC, KCNH1, KCNJ6, ATG16L1, PLXNC1, PCDH15, MEAK7, SHPK, GCC2, GPM6A, MYO10, TSPEAR, WWP2, FOXN3, QRICH2, SHISA6, SLC35D4, HDAC9, MARCHF1, SLC35F3, AK5, GRID1, CHST11, CDH23, OPCML, MGRN1, SGSM1, TSPAN11, EPHA7, XKR6, DST, NCOR2, LSAMP, FIG4, KCNAB1, MCPH1, RNF144B, EMP2, MLLT3, SHISA9, GABRG3, DGKI, SLC17A8, COBLL1, ADGRB3, CRYL1, GNGT1, ABCC6, PLCH2, MYT1L, DOCK8, DOCK10, MACROD2, VTI1A, GRHL2, MAGI2, GALNT18, CNTN3, AMPH, AHCTF1, RAP1A, KCNMA1, ZMIZ1, ALPK2, KSR2, IRF8, HK1, LIMD1, DGKH, NFATC2, OSBP2, PIGX, ARHGEF3, COL5A2, CHRM3, GALNT14, GMDS, SLC10A6, GSE1, SCFD2, CDHR2, TMEM132C, NCEH1, CAPN15, ASZ1, SORCS2, VPS8, FGF12, CACNA2D1, ASIC2, CACNA1E, SLC25A18, SCAPER, GLT1D1, ADAMTS2, PHACTR3, LRRN2, SHANK2, PPP2R2B, ITGA11, SRGAP3, ZNF670, PEBP4, MICAL2, DGKG, FARP2, ERGIC1, DGLUCY, ADAM12, WDR49, EHF, CCN4, EPHB1, CNTN4, COX19, APBA2, ADAMTS3, RXRA, LITAF, DAB2, ARHGEF28, SNX29, CARM1, OLFM3, NTM, DISP3, GALNTL6, RGS17, KIRREL3, RPH3A, ARHGAP24, NPRL3, ECT2L, MACF1, LHFPL2, METAP1D, UNC13C, CECR2, SCUBE2, CNTN5, SEMA5A, SNRPN, VGLL4, SLC35A1, ABLIM2, CA10, SIGLEC12, LINGO1, PIEZO2, COL4A3, KLHL29, SVOPL, ZFP30, DMGDH, EXT1, EPAS1, SLC8A1, CMTM8, SLC44A2, CACNA1A, AHNAK2, SLIT1, OXR1, XKR4, SEMA6D, KAZN, DMRT1, KCNQ5, SMARCA2, KCNQ3, GLDC, IL1RAP, CAP2, PPP2R2C, NLRC5, MMP26, ARHGAP8, KIF26A, LNP1, NPAS3, AIFM2, CMYA5, TRAPPC9, SLC7A5

Column: 41397_2020_194_MOESM2_ESM.xlsx-MAGMA_GENE_DBP_EA-GENE
Caption: Six genes surpass a gene-based adjusted threshold for significance (Bonferroni adjusted p value < **1**)  Supplementary Table 1
Genes (603): WSCD1, BICD1, SGCD, CUL7, GABRG3, FLI1, CDYL2, LHFPL6, SEMA3A, NLGN1, FCAR, ANKS1B, NKAIN2, DRAM1, NFIB, SPAG16, PCDH15, PDHX, NXN, EIF2B5, SLC19A1, TTBK1, CNKSR3, SCN5A, GPR158, FRMD4A, PPARGC1A, BMPR1B, TBC1D30, EYA2, RASGRP3, INPP5D, PLCXD2, MEGF11, NRXN3, RCSD1, CCDC73, OSBPL2, TMEM254, ERC2, IQSEC3, CDKAL1, EGR2, SEMA6D, TRPM3, KIRREL1, PATJ, ARHGEF10, ABR, SHISAL1, C19orf12, OSBPL10, ELMO1, COL28A1, ARID1B, TENM2, TLE1, RYR3, XYLT1, CNTN5, HSD17B12, DYSF, NEBL, KSR2, MLLT3, CNTNAP5, METTL24, CACNA1A, TTC8, VAT1L, TPK1, RIGI, SDK1, CACNA2D3, GTPBP4, ATP8B4, EMP2, THSD4, MACROD2, RORA, MSI2, WWP2, BCAS3, EML6, SAMD12, TIAM2, FAM234A, KHDRBS3, LRMDA, NPAS3, MROH7, PCSK6, CHRM3, EGLN3, BTBD9, TLE2, PRDM16, TACC2, FIG4, DOK6, RNF185, KIF6, KIAA1671, SEPTIN9, FAM149A, CSMD3, NECTIN3, CCDC170, THSD7A, NLRP7, MAGI1, PAPPA2, HOMER1, SLC22A23, GIPC2, UNC5C, KCNMA1, PTPRT, ADAMTS16, SVOPL, STK10, SBDS, RPH3A, C8orf34, GREM2, KCNAB1, FMN2, C20orf96, SMARCA2, ANK2, ST6GALNAC3, NIN, DLG2, SLC15A1, BLTP3A, ZNF385D, FAM110B, UMODL1, PTPRR, NFATC3, CRACD, CDH11, ZNF114, SLC13A5, CPVL, RARS2, NAV2, ITSN2, DCHS2, SH3GL3, ASIC2, TMCC3, FOXN3, SCFD2, TFDP2, NAALADL2, BMP6, PBX1, SAMD4A, NRG3, PLCL1, ARHGEF3, DNM2, PLEKHA7, KCNQ3, INSR, HHLA1, APBB1IP, SFMBT2, SUMF1, LDLRAD4, CERS6, NTM, CELF2, RIPOR3, GSG1L, KCNIP4, KCNS3, LINGO2, GZMM, RUNX1, CA10, CDH12, KIF26B, MGLL, KIR3DL2, DLGAP1, ZNF98, USH2A, RCN1, AHNAK2, INSYN2B, CDH13, NLRC5, FNDC3B, DAPK1, TSNARE1, RNF150, LMOD3, DISC1, GNA14, PRUNE2, ANTXR2, EPHA6, MATN2, SEC14L5, RXRA, RBM47, CAV3, MSRA, LDLRAD3, JPH3, PAK5, SLC17A9, DOCK2, CAMTA1, MYT1L, VIPR2, SHISA6, DSCAM, WWTR1, BNC2, COG3, LRRTM4, FGF12, LTBP1, TBCA, EIPR1, PRKG1, STON1-GTF2A1L, WDR37, TENM3, RARB, HS3ST4, TSPAN9, CD36, ITGB8, UBE3A, SCUBE1, TUBA1C, PLXNA2, BANK1, RRAGC, ALDH1A2, PHF21A, TRDN, GRM4, BARX2, PDE11A, ABLIM2, DRC8, TAFA1, MYO3B, CHODL, PPFIBP2, CAMKMT, GAS7, ROR2, RGS6, IQSEC1, PTH2R, PRKD1, SH3TC1, DCLK1, MTSS1, TNS3, KLF12, DPF3, KIRREL3, TNC, VPS8, TTC21B, EFNA5, ANKRD44, COBLL1, ABCC6, ANK3, SV2B, ADAP1, CAAP1, FER, MOB3B, IL2RB, R3HDM2, GALNT9, ALK, PTPRD, VEPH1, SGCZ, SV2C, ZNF385B, SLC10A6, SOX6, CNTN4, XKR6, MAGI2, PPM1L, CDH1, TBC1D5, SYNE3, SLC43A2, OSBP2, NBEA, CTNNA3, TBC1D31, PCCA, ULK4, ITGB6, TMTC2, EXOC4, GPC6, TMEM156, MCF2L, ERICH6B, KLHL29, YIPF7, MRPS22, DAB2, DPP6, SPHKAP, TENM4, MCC, LPIN1, CHRNA9, TCERG1L, CARMIL1, HDAC9, GRIA1, KIAA0825, EVA1A, NFIA, ROBO2, STAC, PPP2R2C, FAM171A1, LSAMP, LGR5, GARNL3, NXPH1, GLIS3, GRAMD1B, UST, TMEM132D, RNF157, COL18A1, CATSPERB, FBXL17, ACTN2, ZBBX, CTCF, MGAT5, SPSB4, CACNA1D, SSUH2, B4GALNT3, DNAH11, PIK3CD, WWOX, NINJ2, PALM2AKAP2, ZFYVE26, HBG2, CCSER2, APBB2, SLC24A2, AKR1E2, ZFHX3, PROM1, CAMK1D, RBFOX1, LUC7L, CDH20, LAMA2, PRDM15, PID1, OSBPL3, RGS7, AEBP2, PLEKHA6, TIAM1, PTPRM, ADAM19, NELL1, SVEP1, SLC22A10, LRP1B, SCN10A, JAZF1, PTPRN2, ASTN2, SORCS2, CAPN13, CUX2, VAV2, CARD8, CNTNAP2, CREB5, COL5A1, NCOR2, AKAP6, KIR3DL1, AUTS2, CPNE4, ATF7IP2, HECW1, CCDC30, EMILIN2, HBE1, WDR49, EPHB1, ANKS1A, NACC2, RYR2, NCAM2, VTI1A, ATXN1, PSD3, COX19, CELF4, MSR1, PRKAR1B, ATXN7L1, CSGALNACT1, FLNB, RBFOX3, ZNF536, DAB1, PARD3B, SOX13, KCNH7, LOXHD1, PDE9A, HSD17B4, SLIT1, RAD18, ARHGAP15, PLXNC1, PDE10A, MTAP, PTPN14, EXOC2, TYW1, TMEM132C, KCTD5, MTUS2, FHIT, SHANK2, PHACTR1, IQGAP2, FNBP1, CSMD1, PCSK5, GRHL2, DDX60L, SLC14A2, TMC5, SSMEM1, SORCS1, NPRL3, PTPRG, SEMA5A, RIMBP2, NCEH1, NLRP2, LNP1, LRRK2, MYO3A, RIN3, NHSL1, MYO5B, FARP2, AKAP19, DLGAP2, OLFM3, EHF, PPM1H, CMIP, RPH3AL, DPY19L4, PTPRS, GRID1, PPP1R1C, WDR59, RAD51B, COBL, LRRFIP1, RAPGEF4, SDK2, TNR, CTNND2, PTPN9, ADGB, SLIT3, SNX25, CDH4, CRADD, TBC1D14, MYO5C, SMYD3, MYH9, ATP8A2, SLC30A8, CHST11, GABBR2, CUBN, PLCG2, PHLDB2, GPC5, ADARB2, KCNIP1, SLC9A9, XKR4, PLXNA4, ENPP2, TMEM108, DGLUCY, MED23, TOGARAM2, PADI4, FPR1, ITGA1, ANO4, SCAPER, ACER2, PRKN, ABCC4, NFATC2, PITPNC1, CACNB2, TMEM135, BCL11B, ZBTB20, HECW2, GRIN2B, PDE4D, BASP1, KANK1, NCKAP5, TANGO6, CSMD2, LZTFL1, PLA2G4A, FOXP2, RPS6KA2, COL23A1, DOCK10, DMRT1, NRG1, TBC1D1, DISP3, DPYD, RASGRF1, KCNQ5, GRM7, GALNT14, PAPPA, PDZD2, STX8, FHOD3, NALF1, DYNC2H1, EYS, CFAP58, MYO10, HHAT, CMYA5, PIK3C2G, SCG5, ITPR1, DNAJC6, FRMD4B, F13A1, PLB1, CNGB1, CAB39L, SYNE1, SLC35F3, MAL2, PALLD, PCDH9, CACNA1C, EBF2, CAP2, CTNNA2, DGKB, GCSAML, CTBP2, RASGRF2, RAP1GAP2, NRXN1, SPOCK3, TAFA5, ARHGAP24, OPCML, DGKI, TMPRSS15, FARS2, KCNH1, NEDD9, EGFR, TRAPPC9, PRKCA, PLCB1

Column: 41397_2020_194_MOESM2_ESM.xlsx-MAGMA_GENE_DBP_EA-SYMBOL
Caption: Six genes surpass a gene-based adjusted threshold for significance (Bonferroni adjusted p value < **1**)  Supplementary Table 1
Genes (610): SBDS, TRDN, SGCD, RAD51B, WWTR1, HSD17B12, COX19, EYA2, SV2B, CDYL2, GPC6, CA10, NEDD9, STX8, DPY19L4, BASP1, MYO10, SLC22A23, TMEM135, AHNAK2, MTSS1, GPC5, MACROD2, ARHGEF10, VPS8, ATXN7L1, DPP6, PAPPA, KLHL29, CACNA2D3, NPAS3, NFATC3, EMP2, UBE3A, PDE10A, GRM7, ZFHX3, ASTN2, RXRA, ANK3, INSYN2B, KIR3DL1, GRAMD1B, HS3ST4, B4GALNT3, FLNB, DDX60L, SLC24A2, KCNIP4, ZBTB20, UMODL1, LSAMP, BARX2, XYLT1, GPR75-ASB3, INPP5D, ERC2, C20orf96, SCN10A, GABBR2, DNAH11, SLC14A2, TRAPPC9, LOXHD1, ERICH6B, PAK5, MCC, ZNF385B, PTPRN2, DSCAM, CACNB2, AKAP6, CDH20, PCSK6, COL23A1, NKAIN2, PTPN9, ATF7IP2, SYNE3, PTPRS, AKAP19, TMEM254, ALDH1A2, PHF21A, EIPR1, JPH3, NCAM2, PHLDB2, SLC15A1, SEPTIN9, SH3GL3, TBC1D30, PITPNC1, RBM47, NFATC2, BLTP3A, CMYA5, TBCA, EIF2B5, HHLA1, PLEKHA6, GIPC2, ABR, OLFM3, RPH3A, ACTN2, CELF4, RPS6KA2, GARNL3, NECTIN3, MAGI2, SAMD12, ROR2, NIN, PLB1, GAS7, LMOD3, ALK, WDR49, COBLL1, PCDH9, GTPBP4, SCUBE1, CHN2, NLRC5, VEPH1, COL18A1, PATJ, IL2RB, NXPH1, CDH13, CRACD, DLG2, IQSEC3, RFLNA, SCAPER, LINGO2, TRPM3, HBE1, KCNQ5, MATN2, FIG4, DOCK10, MAL2, PPARGC1A, KCNAB1, PAPPA2, KCNH7, CD36, PLXNA2, ZBBX, NHSL1, LGR5, BMP6, GCSAML, KANK1, KLF12, STAC, ZNF98, IQSEC1, ENPP2, TIAM2, RAPGEF4, MSI2, CAMTA1, TSNARE1, GRM4, CAV3, CSGALNACT1, TNS3, SEC14L5, PRKCA, ZNF385D, FAM110B, CUBN, PDZD2, SPAG16, SORCS2, CUX2, GALNT9, PALM2AKAP2, SFMBT2, EPHB1, FHOD3, ANO4, ANTXR2, RNF150, PIK3CD, ZNF114, SPOCK3, DLGAP2, CNTN4, SCFD2, SMYD3, LZTFL1, PDE4D, FOXP2, COL5A1, FCAR, MOB3B, MYO3A, PADI4, LRRK2, ITGB8, RNF185, SEMA6D, MSRA, CCSER2, VAV2, CTBP2, SEMA5A, SLC43A2, GZMM, MYT1L, SPSB4, UST, MYO3B, MED23, NRXN3, PDE9A, FAM171A1, ABCC4, DLGAP1, CCDC170, SPHKAP, PPP2R2C, SNX25, BNC2, FGF12, MYO5B, SORCS1, CDKAL1, RIN3, MLLT3, NTM, ZFYVE26, ARHGAP24, CSMD2, TMC5, SUMF1, MYH9, TNC, PTPRG, CNGB1, CHRM3, TCERG1L, ITGB6, NPRL3, CTCF, LHFPL6, PHACTR1, KSR2, DGLUCY, GRID1, CARD8, ATP8A2, DOCK2, TOGARAM2, TMEM108, PTPRT, DNAJC6, METTL24, MCF2L, PLEKHA7, RPH3AL, ADARB2, CSMD1, CDH12, ADAM19, KIAA0825, GPR158, PPM1L, DRAM1, TIAM1, KIF6, ROBO2, SV2C, TLE2, C19orf12, EPHA6, GABRG3, DISP3, RIMBP2, FOXN3, OSBPL10, THSD7A, TACC2, TENM3, SH3TC1, PRDM15, GREM2, PRDM16, CHST11, RORA, AEBP2, ITPR1, SLIT3, SLIT1, ST6GALNAC3, C8orf34, EHF, RBFOX3, KIAA1671, CAMKMT, DPYD, PLCB1, BCAS3, CTNND2, DISC1, DAPK1, AGBL1, PID1, SHPK, SLC13A5, PDE11A, TMEM247, ANKRD44, MSR1, CACNA1D, TMEM132D, TENM4, FAM149A, NCKAP5, PLXNC1, PPFIBP2, R3HDM2, PTH2R, PALLD, IQCJ-SCHIP1, ARID1B, FNDC3B, SSMEM1, SHANK2, NINJ2, DGKI, RRAGC, DYNC2H1, XKR4, RUNX1, STON1-GTF2A1L, WSCD1, DNM2, FARS2, TTBK1, MTAP, ZNF536, VAT1L, ADAMTS16, LTBP1, LDLRAD4, DAB2, NCEH1, NALF1, PLCXD2, CMIP, ITSN2, XKR6, ELMO1, DMRT1, EBF2, ANKS1B, KIRREL3, CTNNA3, FNBP1, EGR2, RARS2, RASGRF2, CAPN13, PROM1, TUBA1C, LRRTM4, VTI1A, NFIB, NAV2, ANK2, TTC21B, EMILIN2, ULK4, SVEP1, LAMA2, TLE1, SHISAL1, SLC22A10, RYR3, DPF3, TTC8, KCNIP1, ADGB, SOX13, CDH4, DRC8, PTPRD, TSPAN9, ATXN1, PBX1, TMCC3, CCDC30, RGS6, COL28A1, CRADD, MYO5C, DYSF, SDK2, CACNA1A, DGKB, HECW1, OPCML, ITGA1, MGAT5, RIGI, CATSPERB, HDAC9, SMARCA2, SHISA6, PLCL1, CTNNA2, YIPF7, PARD3B, NRG3, ARHGAP15, HBG2, CNTN5, NEBL, NLGN1, SCG5, SCN5A, AKR1E2, RIPOR3, LRP1B, LRRFIP1, RBFOX1, PLA2G4A, KCNH1, FAM234A, NFIA, SSUH2, ABCC6, KIRREL1, HOMER1, ASIC2, GRIA1, CACNA1C, SLC17A9, CCDC73, FRMD4A, PCDH15, COBL, DCLK1, RNF157, NCOR2, WWOX, KIR3DL2, MEGF11, MGLL, PPP1R1C, INSR, DOK6, PLXNA4, TAFA1, SVOPL, APBB1IP, WWP2, PRUNE2, KCTD5, GNA14, ATP8B4, JAZF1, EXOC4, TYW1, RYR2, SOX6, PRKAR1B, MTUS2, WDR59, THSD4, CFAP58, BMPR1B, BCL11B, UNC5C, KIF26B, APBB2, SLC19A1, RCN1, CAAP1, LUC7L, FBXL17, SEMA3A, TPK1, STK10, PLCG2, CNKSR3, ACER2, NRXN1, PRKG1, TBC1D14, GSG1L, EXOC2, SAMD4A, EYS, FLI1, CSMD3, KCNMA1, FRMD4B, GALNT14, CDH11, PCSK5, EGFR, PRKD1, CELF2, HSD17B4, CNTNAP5, F13A1, SLC35F3, TAFA5, SLC30A8, WDR37, CPNE4, FPR1, MRPS22, USH2A, PPM1H, ABLIM2, TBC1D5, CHODL, EFNA5, TENM2, ADAP1, CDH1, CAB39L, CARMIL1, CAMK1D, TMTC2, NACC2, GLIS3, BANK1, RASGRP3, FMN2, DCHS2, SDK1, HECW2, CPVL, NLRP7, PDHX, RAP1GAP2, FHIT, NXN, TMEM156, HHAT, RASGRF1, TFDP2, AUTS2, IQGAP2, PTPRR, NAALADL2, TMPRSS15, BTBD9, LDLRAD3, EML6, GRHL2, NLRP2, PIK3C2G, FER, VIPR2, EVA1A, RCSD1, FARP2, CERS6, EGLN3, OSBP2, ANKS1A, PCCA, CREB5, RAD18, LPIN1, KCNS3, OSBPL2, TANGO6, TMEM132C, COG3, KCNQ3, LRMDA, MROH7, SLC10A6, CNTNAP2, CHRNA9, PSD3, ARHGEF3, CAP2, SYNE1, MAGI1, CUL7, OSBPL3, NRG1, TBC1D1, DAB1, NBEA, PTPN14, PTPRM, SLC9A9, BICD1, RARB, TNR, TBC1D31, LNP1, KHDRBS3, SGCZ, RGS7, NELL1, PRKN, GRIN2B
